Paper: PMC9378956
Source: Rummagene, which extracts columns of genes from supplementary tables. Genes are given as human symbols even where the study used another organism, and not in the table's order.

Column: Data_Sheet_1.xlsx-Gen_Info-Unnamed_3
Caption: on June 2022 were excluded. Detailed information on vitamin D instruments was shown in **Supplementary Table 1**  Click here for additional data file
Genes (29): PEAK1, CYP2R1, KLK10, ARNT, HAL, NPAS2, HSD17B11, TMEM151A, LDLR, TDRD15, GC, TFDP2, ZPR1, STAP2, MED23, COG5, ABO, SERPINB11, EBF2, MAT1A, DSG1, NPHS1, DOCK7, FLG, RER1, ZNF808, SCUBE1, SULT2A1, UGT2B7
